Gene lists read by software from the paper's tables and supplementary files (Rummagene). Names were converted to human gene symbols, whatever the organism studied; row order is not kept.

Genes (10): CXCL10 IL17A CCL2 CCL20 IL6 S100A7 IL12A CXCL1 CAMP CCL5
Column: ijbsv20p2168s1.pdf-0-Gender

Genes (14): CCL2 CCR6 IL6 CXCL2 IL12B IL17F IL12A CXCL10 IL17A CXCL1 S100A8 S100A9 IL18 IL22
Column: ijbsv20p2168s1.pdf-1-Unnamed_1

Genes (14): VEGFA S100A9 LCN2 S100A8 CCL7 KRT1 S100A7 S100A12 KRT6A CCL20 PCNA CCL5 CCL8 CAMP
Column: ijbsv20p2168s1.pdf-2-Unnamed_1

Genes (10): KRT10 GAPDH CYSLTR1 KRT17 KRT16 KRT7 CDK2 CDK4 TGM1 KRT14
Column: ijbsv20p2168s1.pdf-3-Unnamed_1

Paper: PMC11008267
